Gene lists read by software from the paper's tables and supplementary files (Rummagene). Names were converted to human gene symbols, whatever the organism studied; row order is not kept.

Genes (20): ADAR, ANKRD55, CC2D2A, CCP110, CLEC16A, INPP5D, LAMA4, LY9, MGA, NECTIN1, NPAP1, PHLPP1, PLA2G4C, PLBD1, PREX1, PTH2R, PXDN, TNS1, YARS1, ZNF394
Column: 2022_280993_MARCONI_TABS5_SUPPL.xlsx-Foglio1-Unnamed_2

Genes (40): ABCG5, ABCG8, ACTB, ACTN1, ANKRD26, ARPC1B, CDC42, CYCS, DIAPH1, ETV6, FLI1, FLNA, FYB1, GALE, GATA1, GFI1B, GNE, GP1BA, HOXA11, IKZF5, ITGA2B, ITGB3, KDSR, MECOM, MPL, MYH9, NBEAL2, PRKACG, PTPRJ, RBM8A, RUNX1, SLFN14, SRC, STIM1, THPO, TPM4, TRPM7, TUBB1, VWF, WAS
Column: 2022_280993_MARCONI_TABS2_SUPPL.xlsx-Foglio1-Table_S2_Known_IT_genes_included_in_this_study_Sub-optimal_coverage_for_variant_calling

Genes (33): ABCG5, ABCG8, ACTB, ACTN1, ANKRD26, ARPC1B, CYCS, DIAPH1, ETV6, FLI1, FLNA, GALE, GATA1, GFI1B, GNE, GP1BA, GP1BB, HOXA11, ITGA2B, ITGB3, KDSR, MECOM, MYH9, PTPRJ, RUNX1, SLFN14, SRC, STIM1, THPO, TRPM7, TUBB1, VWF, WAS
Column: 2022_280993_MARCONI_TABS6_SUPPL.xlsx-Foglio1-Unnamed_1

Genes (26): ABCG5, ACTB, ACTN1, ARPC1B, DIAPH1, ETV6, FLI1, FLNA, GALE, GFI1B, GP1BA, GP1BB, HOXA11, ITGA2B, ITGB3, KDSR, MECOM, MYH9, RUNX1, SRC, STIM1, THPO, TRPM7, TUBB1, VWF, WAS
Column: 2022_280993_MARCONI_TABS4_SUPPL.xlsx-Foglio1-Unnamed_2

Paper: PMC10316235
